Gene lists read by software from the paper's tables and supplementary files (Rummagene). Names were converted to human gene symbols, whatever the organism studied; row order is not kept.

Genes (19): MMEL1, GPBP1, CISD1, ZBTB42, GARIN6, SPATA9, OR4D2, UTP15, C14orf180, PRAMEF14, NHEJ1, MYADML2, DAW1, ELL2, CFAP20DC, CACNA2D2, MORN3, BRD8, PEX11B
Column: NIHMS629713-supplement-Supllementary_information_2.xlsx-S_Table_6-Copy_Number-Unnamed_336
Caption: matched normal material from 230 previously untreated lung adenocarcinoma patients who provided informed consent (**Supplementary Table 1**)

Genes (15): MSI2, TSSK1B, FAM124B, KCTD6, PER3, TCERG1, NPB, TEX44, COPB2, SV2C, CPLANE2, ZCCHC9, GAS2L3, CCDC196, GRAMD2B
Column: NIHMS629713-supplement-Supllementary_information_2.xlsx-S_Table_6-Copy_Number-Unnamed_337
Caption: matched normal material from 230 previously untreated lung adenocarcinoma patients who provided informed consent (**Supplementary Table 1**)

Genes (15): CCDC88C, BTNL3, HMGXB3, ADIPOQ, SLC38A10, PIKFYVE, OR4F5, ARL13B, PSD2, FUBP1, TDRD1, CCER1, TM4SF20, PARP8, ARB2A
Column: NIHMS629713-supplement-Supllementary_information_2.xlsx-S_Table_6-Copy_Number-Unnamed_338
Caption: matched normal material from 230 previously untreated lung adenocarcinoma patients who provided informed consent (**Supplementary Table 1**)

Genes (15): PARD3, EIF2B3, SLF1, PDZD2, ANKRD55, MYO1H, SLC22A14, NKAIN1, PRB2, CANT1, FADS6, SLC17A8, DHFR2, CYBRD1, SUB1
Column: NIHMS629713-supplement-Supllementary_information_2.xlsx-S_Table_6-Copy_Number-Unnamed_339
Caption: matched normal material from 230 previously untreated lung adenocarcinoma patients who provided informed consent (**Supplementary Table 1**)

Genes (17): USH1G, TBC1D9B, ACOT1, DNAJC12, ZBED3, BCL10, TXNDC15, HECTD4, HNRNPA0, MAB21L4, LRTM2, HID1, MUL1, TIGD1, KLHDC8B, SLC22A13, ADGRV1
Column: NIHMS629713-supplement-Supllementary_information_2.xlsx-S_Table_6-Copy_Number-Unnamed_340
Caption: matched normal material from 230 previously untreated lung adenocarcinoma patients who provided informed consent (**Supplementary Table 1**)

Genes (17): MCTP1, TSEN54, LMAN2, GFM2, CSRNP3, YRDC, ASAH2, ARTN, KSR2, STT3B, PCBD2, CHST2, ARHGAP26, LRRC43, ACOT6, CD300LB, SYNJ2BP-COX16
Column: NIHMS629713-supplement-Supllementary_information_2.xlsx-S_Table_6-Copy_Number-Unnamed_341
Caption: matched normal material from 230 previously untreated lung adenocarcinoma patients who provided informed consent (**Supplementary Table 1**)

Genes (16): UTP15, PGAP1, SH3BP5, GTF2H2C, CYSTM1, BCCIP, MAP3K6, GATC, KIF19, PTCD2, TCP11L2, C2orf69, NOL9, SPINK5, UBALD2, FSTL4
Column: NIHMS629713-supplement-Supllementary_information_2.xlsx-S_Table_6-Copy_Number-Unnamed_342
Caption: matched normal material from 230 previously untreated lung adenocarcinoma patients who provided informed consent (**Supplementary Table 1**)

Genes (13): MEGF10, SLC4A7, CFAP65, ZCCHC9, CHCT1, MRPS27, LIN28A, DCAF17, SMN1, DNAH12, TMEM235, ELOVL7, DIRAS3
Column: NIHMS629713-supplement-Supllementary_information_2.xlsx-S_Table_6-Copy_Number-Unnamed_343
Caption: matched normal material from 230 previously untreated lung adenocarcinoma patients who provided informed consent (**Supplementary Table 1**)

Genes (17): CCDC57, PDE12, SAR1A, MNMIP1, CENPS-CORT, SLC16A4, STXBP5L, DDX51, SERF1B, TUBA4B, WFIKKN2, SYNDIG1L, SPZ1, PSD2, TRAPPC13, ATP10B, C2orf72
Column: NIHMS629713-supplement-Supllementary_information_2.xlsx-S_Table_6-Copy_Number-Unnamed_344
Caption: matched normal material from 230 previously untreated lung adenocarcinoma patients who provided informed consent (**Supplementary Table 1**)

Genes (18): ARMC9, CCDC180, TENT4A, RNF7, KCNQ4, MMAB, GLIPR1L1, CCDC150, HEXD, TM9SF3, SNIP1, DENND6A, TEX22, N4BP3, TSLP, NUDT12, SLF1, MICOS10-NBL1
Column: NIHMS629713-supplement-Supllementary_information_2.xlsx-S_Table_6-Copy_Number-Unnamed_345
Caption: matched normal material from 230 previously untreated lung adenocarcinoma patients who provided informed consent (**Supplementary Table 1**)

Genes (15): CADM2, ZBED3, SLC4A9, GUCA1C, COQ10B, HCAR2, GTF2H2C_2, B4GALNT2, AGMAT, FCHSD1, SOX30, POC1B, C17orf58, ENTPD7, ZMYM4
Column: NIHMS629713-supplement-Supllementary_information_2.xlsx-S_Table_6-Copy_Number-Unnamed_346
Caption: matched normal material from 230 previously untreated lung adenocarcinoma patients who provided informed consent (**Supplementary Table 1**)

Genes (16): ATG10, OTOGL, C12orf71, MACIR, IQCB1, GFM2, ZMYM6, ZMYM1, ZNF620, MRPL10, FAF2, TPPP, MILR1, ZMIZ1, HYCC2, EFHD1
Column: NIHMS629713-supplement-Supllementary_information_2.xlsx-S_Table_6-Copy_Number-Unnamed_347
Caption: matched normal material from 230 previously untreated lung adenocarcinoma patients who provided informed consent (**Supplementary Table 1**)

Genes (14): UNC80, LYRM7, CYSTM1, ESM1, SPHKAP, DHRS3, ZNF248, TMEM119, DZIP3, PPIP5K2, SLC25A2, SLC15A5, TBC1D16, ADGRD1
Column: NIHMS629713-supplement-Supllementary_information_2.xlsx-S_Table_6-Copy_Number-Unnamed_348
Caption: matched normal material from 230 previously untreated lung adenocarcinoma patients who provided informed consent (**Supplementary Table 1**)

Genes (16): SPATA9, KIF3A, WNT10A, LRRC70, RUFY4, SEPTIN4, MEGF10, MORN3, ALS2CL, VGLL4, AS3MT, WWC1, MORN1, AFMID, SRSF11, SLC25A46
Column: NIHMS629713-supplement-Supllementary_information_2.xlsx-S_Table_6-Copy_Number-Unnamed_349
Caption: matched normal material from 230 previously untreated lung adenocarcinoma patients who provided informed consent (**Supplementary Table 1**)

Genes (16): FAM110D, ADAMTS6, DUSP28, XTBD1, FBXW11, EDEM1, TMIE, TSSK1B, DYNLL2, PLEKHG7, GAS2L3, STAMBPL1, SPZ1, SLC26A11, SLC19A3, VAMP3
Column: NIHMS629713-supplement-Supllementary_information_2.xlsx-S_Table_6-Copy_Number-Unnamed_350
Caption: matched normal material from 230 previously untreated lung adenocarcinoma patients who provided informed consent (**Supplementary Table 1**)

Genes (16): JCAD, LNPK, EOGT, ZFYVE9, MGAT4B, TSLP, KIAA0319L, RUBCN, ESPNL, MGAT5B, SHISAL2B, ACSL6, MSANTD3-TMEFF1, ENDOV, KGD4, ARB2A
Column: NIHMS629713-supplement-Supllementary_information_2.xlsx-S_Table_6-Copy_Number-Unnamed_351
Caption: matched normal material from 230 previously untreated lung adenocarcinoma patients who provided informed consent (**Supplementary Table 1**)

Genes (14): JADE2, B4GALT7, MYO1H, ECE2, ILKAP, GPAM, FBXW12, CD101, FCHSD1, DHDDS, MANSC4, RILPL1, TEPSIN, GDPD1
Column: NIHMS629713-supplement-Supllementary_information_2.xlsx-S_Table_6-Copy_Number-Unnamed_352
Caption: matched normal material from 230 previously untreated lung adenocarcinoma patients who provided informed consent (**Supplementary Table 1**)

Genes (14): HECTD4, DCAF1, ADGRV1, PRDM6, MACIR, LARP1, EXOC3, ITM2C, QTGAL, SHTN1, NDUFAF8, C3orf38, GPR157, PTPRQ
Column: NIHMS629713-supplement-Supllementary_information_2.xlsx-S_Table_6-Copy_Number-Unnamed_353
Caption: matched normal material from 230 previously untreated lung adenocarcinoma patients who provided informed consent (**Supplementary Table 1**)

Genes (14): PPWD1, TBC1D5, CDCA7, KSR2, FTMT, ZC3H12A, LYRM7, PCBD2, C12orf42, ZRANB2, RBFOX3, FHIP2A, FTCDNL1, SYNPO
Column: NIHMS629713-supplement-Supllementary_information_2.xlsx-S_Table_6-Copy_Number-Unnamed_354
Caption: matched normal material from 230 previously untreated lung adenocarcinoma patients who provided informed consent (**Supplementary Table 1**)

Genes (14): RHOBTB3, IL31, SLC25A46, SPSB1, WDFY4, HARS2, SNRNP40, WDR75, ZNF619, FNIP1, GATC, CD300LF, TATDN2, UTP15
Column: NIHMS629713-supplement-Supllementary_information_2.xlsx-S_Table_6-Copy_Number-Unnamed_355
Caption: matched normal material from 230 previously untreated lung adenocarcinoma patients who provided informed consent (**Supplementary Table 1**)

Genes (15): SLC35A4, IP6K1, C12orf75, OTP, KLRF2, ZNF621, RHBDD1, CATIP, ARHGAP29, ZCCHC9, RNF44, XTBD1, SEMA4G, CPTP, METRNL
Column: NIHMS629713-supplement-Supllementary_information_2.xlsx-S_Table_6-Copy_Number-Unnamed_356
Caption: matched normal material from 230 previously untreated lung adenocarcinoma patients who provided informed consent (**Supplementary Table 1**)

Genes (14): ABLIM3, TMED7-TICAM2, ZNF436, ARHGAP22, PSD2, MTREX, DDX51, AKAP19, RBM44, CFAP73, TSC22D2, RAB37, KGD4, THEMIS2
Column: NIHMS629713-supplement-Supllementary_information_2.xlsx-S_Table_6-Copy_Number-Unnamed_357
Caption: matched normal material from 230 previously untreated lung adenocarcinoma patients who provided informed consent (**Supplementary Table 1**)

Genes (14): AQP12A, TAS1R2, EPM2AIP1, NNT, TMEM233, ELL2, ING5, EFCAB3, CCDC66, METTL2A, SLF1, TMEM59, MYOZ1, MMAB
Column: NIHMS629713-supplement-Supllementary_information_2.xlsx-S_Table_6-Copy_Number-Unnamed_358
Caption: matched normal material from 230 previously untreated lung adenocarcinoma patients who provided informed consent (**Supplementary Table 1**)

Genes (15): TAS1R1, TTC33, ZBED3, KLHL30, HCAR2, KMT5A, TCAIM, C17orf67, FCHO2, PRDM6, SEC22B, CCT5, PLCD4, PLEKHA1, PSMD6
Column: NIHMS629713-supplement-Supllementary_information_2.xlsx-S_Table_6-Copy_Number-Unnamed_359
Caption: matched normal material from 230 previously untreated lung adenocarcinoma patients who provided informed consent (**Supplementary Table 1**)

Genes (13): CHD1L, PLEKHM3, ZNF660, ZNF346, AVPI1, EME1, SV2C, ENPP7, LYSMD3, GFM2, FTMT, OR4F16, TOMM70
Column: NIHMS629713-supplement-Supllementary_information_2.xlsx-S_Table_6-Copy_Number-Unnamed_360
Caption: matched normal material from 230 previously untreated lung adenocarcinoma patients who provided informed consent (**Supplementary Table 1**)

Genes (13): CYSTM1, NOTUM, HMGXB3, HPSE2, OXLD1, LEAP2, SYNC, H6PD, FNIP1, C2orf80, AMACR, TMEM119, TRANK1
Column: NIHMS629713-supplement-Supllementary_information_2.xlsx-S_Table_6-Copy_Number-Unnamed_361
Caption: matched normal material from 230 previously untreated lung adenocarcinoma patients who provided informed consent (**Supplementary Table 1**)

Genes (13): C12orf76, CCDC137, TMC8, RESP18, SLC35A4, SLCO6A1, SRGAP3, MEGF10, SSBP2, SESTD1, PDZD2, FAM204A, ACTL8
Column: NIHMS629713-supplement-Supllementary_information_2.xlsx-S_Table_6-Copy_Number-Unnamed_362
Caption: matched normal material from 230 previously untreated lung adenocarcinoma patients who provided informed consent (**Supplementary Table 1**)

Genes (15): ARL16, SNORC, PRRC1, PLEKHG7, ANKFN1, BHMT2, IQSEC1, TSSK3, KLRC4-KLRK1, SPZ1, CLCA2, CDH23, ANKRD44, EIF4E3, TBC1D9B
Column: NIHMS629713-supplement-Supllementary_information_2.xlsx-S_Table_6-Copy_Number-Unnamed_363
Caption: matched normal material from 230 previously untreated lung adenocarcinoma patients who provided informed consent (**Supplementary Table 1**)

Genes (13): CCNL2, TNFAIP8, P2RY14, OR6B2, ARHGAP26, LHPP, ISG15, OCLN, TSLP, ZNF804A, CD300E, JMY, IHO1
Column: NIHMS629713-supplement-Supllementary_information_2.xlsx-S_Table_6-Copy_Number-Unnamed_364
Caption: matched normal material from 230 previously untreated lung adenocarcinoma patients who provided informed consent (**Supplementary Table 1**)

Genes (14): FCHO2, DLEC1, IFT70A, FSTL4, DYTN, SH3BGRL3, FCHSD1, NACA2, TMEM92, PLCH2, RILPL1, ZNF474, NIPBL, PBLD
Column: NIHMS629713-supplement-Supllementary_information_2.xlsx-S_Table_6-Copy_Number-Unnamed_365
Caption: matched normal material from 230 previously untreated lung adenocarcinoma patients who provided informed consent (**Supplementary Table 1**)

Genes (15): POU5F2, MACIR, HS2ST1, C2orf66, NPFFR1, PHOSPHO1, MRPS27, PLEKHG7, LYSMD3, PTPRQ, GADL1, EXOG, OTOP3, SESN2, TMEM169
Column: NIHMS629713-supplement-Supllementary_information_2.xlsx-S_Table_6-Copy_Number-Unnamed_366
Caption: matched normal material from 230 previously untreated lung adenocarcinoma patients who provided informed consent (**Supplementary Table 1**)

Genes (14): GEMIN5, VSIR, DNER, LYRM7, ESPN, XYLB, ASB18, TMEM171, CEP112, C12orf42, PDE4DIP, SKA2, ATP10B, LEAP2
Column: NIHMS629713-supplement-Supllementary_information_2.xlsx-S_Table_6-Copy_Number-Unnamed_367
Caption: matched normal material from 230 previously untreated lung adenocarcinoma patients who provided informed consent (**Supplementary Table 1**)

Genes (14): MARS2, OXSR1, SLCO6A1, MCRIP1, SLC25A46, IL31, MMS19, PCDHGA12, IPO13, TMEM174, ZNF860, SAMD14, TAS1R3, N4BP3
Column: NIHMS629713-supplement-Supllementary_information_2.xlsx-S_Table_6-Copy_Number-Unnamed_368
Caption: matched normal material from 230 previously untreated lung adenocarcinoma patients who provided informed consent (**Supplementary Table 1**)

Genes (14): LRRTM2, NR1D2, NOC3L, ZNF445, PRRC1, ATAD3B, GPR142, POC5, VWC2L, XTBD1, B3GNT7, C12orf75, NUDT4B, SDC3
Column: NIHMS629713-supplement-Supllementary_information_2.xlsx-S_Table_6-Copy_Number-Unnamed_369
Caption: matched normal material from 230 previously untreated lung adenocarcinoma patients who provided informed consent (**Supplementary Table 1**)

Genes (15): SP140L, STK40, KDM4A, CFAP73, IKZF5, EID3, PDCD6IP, SPATA12, ZACN, LRRC45, JMY, GPR151, FAM169A, NDUFAF2, FBXL7
Column: NIHMS629713-supplement-Supllementary_information_2.xlsx-S_Table_6-Copy_Number-Unnamed_370
Caption: matched normal material from 230 previously untreated lung adenocarcinoma patients who provided informed consent (**Supplementary Table 1**)

Genes (13): ORMDL1, ZNF474, FAF2, ZDHHC6, TMEM222, PARP3, SLC39A11, RAI14, TOPAZ1, STARD4, KGD4, CROCC, TMEM233
Column: NIHMS629713-supplement-Supllementary_information_2.xlsx-S_Table_6-Copy_Number-Unnamed_371
Caption: matched normal material from 230 previously untreated lung adenocarcinoma patients who provided informed consent (**Supplementary Table 1**)

Genes (12): SMC4, WDR36, STK11IP, KMT5A, LRRC37A3, C3orf62, PLEKHN1, PCDH15, POU5F2, PPIP5K2, CCDC69, PUM1
Column: NIHMS629713-supplement-Supllementary_information_2.xlsx-S_Table_6-Copy_Number-Unnamed_372
Caption: matched normal material from 230 previously untreated lung adenocarcinoma patients who provided informed consent (**Supplementary Table 1**)

Genes (14): PRR21, TMEM171, ACOT12, CEP104, OSBPL6, MAP1LC3B2, PRDM6, PCDHB5, ABCC5, TRIM65, STIMATE, USP48, WWC1, CUEDC2
Column: NIHMS629713-supplement-Supllementary_information_2.xlsx-S_Table_6-Copy_Number-Unnamed_373
Caption: matched normal material from 230 previously untreated lung adenocarcinoma patients who provided informed consent (**Supplementary Table 1**)

Genes (14): C5orf24, OR13A1, TSPAN17, SNX18, JADE2, MOGAT1, ZNF662, STXBP4, STARD4, BTBD17, DNAJC6, SLC25A33, PRSS56, ZNF197
Column: NIHMS629713-supplement-Supllementary_information_2.xlsx-S_Table_6-Copy_Number-Unnamed_376
Caption: matched normal material from 230 previously untreated lung adenocarcinoma patients who provided informed consent (**Supplementary Table 1**)

Genes (13): PVALEF, AGAP1, LARP1, RBM6, SLC35A4, SREK1, LRIG2, FBXO4, ARMH3, CDHR4, DDI2, WDR36, AQP12B
Column: NIHMS629713-supplement-Supllementary_information_2.xlsx-S_Table_6-Copy_Number-Unnamed_377
Caption: matched normal material from 230 previously untreated lung adenocarcinoma patients who provided informed consent (**Supplementary Table 1**)

Genes (12): PLEKHG7, IQCF2, PPWD1, CEP120, PARD3B, SV2A, SOWAHA, MYADML2, TRIM63, TNK2, HAVCR1, HPS6
Column: NIHMS629713-supplement-Supllementary_information_2.xlsx-S_Table_6-Copy_Number-Unnamed_379
Caption: matched normal material from 230 previously untreated lung adenocarcinoma patients who provided informed consent (**Supplementary Table 1**)

Genes (12): FAM167B, NPB, ALG3, SHROOM1, UQCC6, FCHO2, IQCF5, KLHL21, HARS2, MMRN2, NUP35, SLC25A48
Column: NIHMS629713-supplement-Supllementary_information_2.xlsx-S_Table_6-Copy_Number-Unnamed_380
Caption: matched normal material from 230 previously untreated lung adenocarcinoma patients who provided informed consent (**Supplementary Table 1**)

Genes (13): LEAP2, IQCF3, DCANP1, NNT, MFN2, SYNPO2L, HID1, EID3, TMEM161B, DIS3L2, D2HGDH, SYTL1, CD96
Column: NIHMS629713-supplement-Supllementary_information_2.xlsx-S_Table_6-Copy_Number-Unnamed_383
Caption: matched normal material from 230 previously untreated lung adenocarcinoma patients who provided informed consent (**Supplementary Table 1**)

Genes (13): IGSF21, TEX19, SETD9, CYFIP2, TTC33, CEP120, ATXN7L3B, TSEN54, RBM8A, NEU4, KCNMB2, SRFBP1, C10orf95
Column: NIHMS629713-supplement-Supllementary_information_2.xlsx-S_Table_6-Copy_Number-Unnamed_384
Caption: matched normal material from 230 previously untreated lung adenocarcinoma patients who provided informed consent (**Supplementary Table 1**)

Genes (13): PLEKHS1, CUEDC1, IL31RA, LSM10, STAG1, RBM45, THRAP3, ZNF346, PKD2L2, ZMAT2, SLC25A48, UBALD2, TAFA1
Column: NIHMS629713-supplement-Supllementary_information_2.xlsx-S_Table_6-Copy_Number-Unnamed_385
Caption: matched normal material from 230 previously untreated lung adenocarcinoma patients who provided informed consent (**Supplementary Table 1**)

Genes (13): TMEM167A, AMACR, EIF1B, UQCRQ, MXRA7, C1orf94, MARVELD2, TMEM235, BBS5, EMB, INSL5, PDZD7, STX19
Column: NIHMS629713-supplement-Supllementary_information_2.xlsx-S_Table_6-Copy_Number-Unnamed_386
Caption: matched normal material from 230 previously untreated lung adenocarcinoma patients who provided informed consent (**Supplementary Table 1**)

Genes (11): CFAP210, MAP1LC3B2, AFF4, STN1, SLCO6A1, MBLAC2, TRAIP, PIGK, ARSK, CCDC57, SSBP2
Column: NIHMS629713-supplement-Supllementary_information_2.xlsx-S_Table_6-Copy_Number-Unnamed_387
Caption: matched normal material from 230 previously untreated lung adenocarcinoma patients who provided informed consent (**Supplementary Table 1**)

Genes (12): PRELID1, TFG, BHMT2, C10orf88, TMEM161B, PRRC1, HEXD, ICA1L, TMEM89, FAM81B, PTPRU, CFAP74
Column: NIHMS629713-supplement-Supllementary_information_2.xlsx-S_Table_6-Copy_Number-Unnamed_388
Caption: matched normal material from 230 previously untreated lung adenocarcinoma patients who provided informed consent (**Supplementary Table 1**)

Genes (13): TNFAIP8, IQCF6, KIAA2013, JMY, UBTD1, SRFBP1, C17orf58, TSPAN2, CCDC112, ST3GAL6, RFTN2, ZBTB42, IL17B
Column: NIHMS629713-supplement-Supllementary_information_2.xlsx-S_Table_6-Copy_Number-Unnamed_389
Caption: matched normal material from 230 previously untreated lung adenocarcinoma patients who provided informed consent (**Supplementary Table 1**)

Genes (13): MILR1, PRELID2, UQCC5, ZMAT2, THAP3, NIPBL, ARIH2, DIMT1, BICC1, AP1S3, TSPAN1, ZNF474, ZNF605
Column: NIHMS629713-supplement-Supllementary_information_2.xlsx-S_Table_6-Copy_Number-Unnamed_390
Caption: matched normal material from 230 previously untreated lung adenocarcinoma patients who provided informed consent (**Supplementary Table 1**)

Genes (12): PRXL2A, MARVELD2, CPSF4L, STPG1, TADA3, MAT2B, CELA3A, NEMP2, TTLL6, POU5F2, SGPP2, SH3RF2
Column: NIHMS629713-supplement-Supllementary_information_2.xlsx-S_Table_6-Copy_Number-Unnamed_391
Caption: matched normal material from 230 previously untreated lung adenocarcinoma patients who provided informed consent (**Supplementary Table 1**)

Genes (12): TENT2, ATG7, WASF2, UBXN11, FAM81B, TMPPE, KCTD18, CFAP43, TMEM174, GEMIN5, SNX24, SEPTIN4
Column: NIHMS629713-supplement-Supllementary_information_2.xlsx-S_Table_6-Copy_Number-Unnamed_393
Caption: matched normal material from 230 previously untreated lung adenocarcinoma patients who provided informed consent (**Supplementary Table 1**)

Genes (12): CCDC112, UQCC6, MRPL22, FLACC1, POC5, SLC26A11, TET1, CFAP107, PCDHGA12, PATJ, DCP2, ARL6IP5
Column: NIHMS629713-supplement-Supllementary_information_2.xlsx-S_Table_6-Copy_Number-Unnamed_394
Caption: matched normal material from 230 previously untreated lung adenocarcinoma patients who provided informed consent (**Supplementary Table 1**)

Genes (13): SPATA3, LRRTM2, LIX1, ANGPTL7, NPRL2, DROSHA, FBXO44, LRRC27, PRELID2, ENDOV, SYNJ2BP-COX16, STARD4, ANKRD63
Column: NIHMS629713-supplement-Supllementary_information_2.xlsx-S_Table_6-Copy_Number-Unnamed_395
Caption: matched normal material from 230 previously untreated lung adenocarcinoma patients who provided informed consent (**Supplementary Table 1**)

Genes (13): NME1-NME2, TMEM198, PCDHB1, CHURC1-FNTB, SH3RF2, FAM169A, HNRNPR, IGF2BP2, WDR36, ZNF366, EPC1, ATP5IF1, GDPD1
Column: NIHMS629713-supplement-Supllementary_information_2.xlsx-S_Table_6-Copy_Number-Unnamed_396
Caption: matched normal material from 230 previously untreated lung adenocarcinoma patients who provided informed consent (**Supplementary Table 1**)

Genes (14): ZFAND2B, CXCR6, SPINK8, SMIM12, FAM151B, DMGDH, RAI14, ACOT12, NDUFAF8, GOLGA8F, SRRM1, PLAC8L1, HSPE1-MOB4, TNKS2
Column: NIHMS629713-supplement-Supllementary_information_2.xlsx-S_Table_6-Copy_Number-Unnamed_397
Caption: matched normal material from 230 previously untreated lung adenocarcinoma patients who provided informed consent (**Supplementary Table 1**)

Genes (10): CPO, CNKSR1, SOWAHA, TRIM8, CSPG5, TLX3, CCDC69, S100Z, TENT2, POC1B-GALNT4
Column: NIHMS629713-supplement-Supllementary_information_2.xlsx-S_Table_6-Copy_Number-Unnamed_398
Caption: matched normal material from 230 previously untreated lung adenocarcinoma patients who provided informed consent (**Supplementary Table 1**)

Genes (10): PCDHB5, ADAMTS19, DCP2, CLDN16, TSPAN14, TMEM54, MDH1B, SF3B4, KCNIP1, SHROOM1
Column: NIHMS629713-supplement-Supllementary_information_2.xlsx-S_Table_6-Copy_Number-Unnamed_399
Caption: matched normal material from 230 previously untreated lung adenocarcinoma patients who provided informed consent (**Supplementary Table 1**)

Genes (11): LIX1, JMJD7, POLQ, ZNF354C, METRNL, C5orf24, KAZALD1, FBXO36, ZMPSTE24, CSMD2, SPATA24
Column: NIHMS629713-supplement-Supllementary_information_2.xlsx-S_Table_6-Copy_Number-Unnamed_400
Caption: matched normal material from 230 previously untreated lung adenocarcinoma patients who provided informed consent (**Supplementary Table 1**)

Genes (11): SFXN3, SREK1, ZNF366, RAB37, PLA2G4B, UBE4B, KLHL3, CHL1, DNAJC18, MTERF4, TMED7
Column: NIHMS629713-supplement-Supllementary_information_2.xlsx-S_Table_6-Copy_Number-Unnamed_401
Caption: matched normal material from 230 previously untreated lung adenocarcinoma patients who provided informed consent (**Supplementary Table 1**)

Genes (11): METTL2A, CCDC125, SLC25A28, MYO3B, FAM151B, ARPP21, DCANP1, TSPAN17, ISOC1, BCAS2, FHAD1
Column: NIHMS629713-supplement-Supllementary_information_2.xlsx-S_Table_6-Copy_Number-Unnamed_402
Caption: matched normal material from 230 previously untreated lung adenocarcinoma patients who provided informed consent (**Supplementary Table 1**)

Genes (13): WARS2, DUSP19, OR4F3, ENPP7, CEP120, SAR1B, RAB42, GXYLT2, ADAMTS19, MARVELD1, ALDH1L1, CMYA5, ZNF605
Column: NIHMS629713-supplement-Supllementary_information_2.xlsx-S_Table_6-Copy_Number-Unnamed_404
Caption: matched normal material from 230 previously untreated lung adenocarcinoma patients who provided informed consent (**Supplementary Table 1**)

Genes (11): SPATA24, MRNIP, LVRN, HAVCR1, SLC25A48, GASK1A, USP19, CEPT1, TENT5B, OXLD1, SYT15
Column: NIHMS629713-supplement-Supllementary_information_2.xlsx-S_Table_6-Copy_Number-Unnamed_405
Caption: matched normal material from 230 previously untreated lung adenocarcinoma patients who provided informed consent (**Supplementary Table 1**)

Genes (11): DNAJC18, PIAS3, TMEM167A, CCDC137, PDIA5, CCR2, RASSF4, SLC45A2, OTOS, RBP7, ANKRD31
Column: NIHMS629713-supplement-Supllementary_information_2.xlsx-S_Table_6-Copy_Number-Unnamed_406
Caption: matched normal material from 230 previously untreated lung adenocarcinoma patients who provided informed consent (**Supplementary Table 1**)

Genes (11): CCDC125, MBLAC2, PRCD, ARL16, SERINC5, LRMDA, SLC38A3, COPS9, ACAP3, DCTN4, TESK2
Column: NIHMS629713-supplement-Supllementary_information_2.xlsx-S_Table_6-Copy_Number-Unnamed_407
Caption: matched normal material from 230 previously untreated lung adenocarcinoma patients who provided informed consent (**Supplementary Table 1**)

Genes (11): SRFBP1, ARID5B, CMYA5, KDF1, MZB1, TMEM115, VAV3, GPR150, ERLN, ANKAR, NACA2
Column: NIHMS629713-supplement-Supllementary_information_2.xlsx-S_Table_6-Copy_Number-Unnamed_409
Caption: matched normal material from 230 previously untreated lung adenocarcinoma patients who provided informed consent (**Supplementary Table 1**)

Genes (10): TOPBP1, DTWD2, LOXL4, ZMAT2, PAIP2, LVRN, LRRC38, MAD2L2, OTOP3, CYFIP2
Column: NIHMS629713-supplement-Supllementary_information_2.xlsx-S_Table_6-Copy_Number-Unnamed_410
Caption: matched normal material from 230 previously untreated lung adenocarcinoma patients who provided informed consent (**Supplementary Table 1**)

Genes (12): PPIH, ANKRD31, ZDHHC16, FAM117B, MARVELD2, CDKL3, CD300LD, RELL2, SKA2, AADACL3, RPP14, PKD2L2
Column: NIHMS629713-supplement-Supllementary_information_2.xlsx-S_Table_6-Copy_Number-Unnamed_411
Caption: matched normal material from 230 previously untreated lung adenocarcinoma patients who provided informed consent (**Supplementary Table 1**)

Genes (13): HHLA2, TEN1, SERINC5, POC1B-GALNT4, MYZAP, PRXL2A, MCRIP1, PUSL1, CAP1, RXFP3, ARSK, ZNF717, UQCRQ
Column: NIHMS629713-supplement-Supllementary_information_2.xlsx-S_Table_6-Copy_Number-Unnamed_412
Caption: matched normal material from 230 previously untreated lung adenocarcinoma patients who provided informed consent (**Supplementary Table 1**)

Genes (11): DYDC2, GPR142, B3GALT6, FSTL1, KIAA0825, RGMB, PCDH12, LRRC41, FAM81B, AFF4, IL40
Column: NIHMS629713-supplement-Supllementary_information_2.xlsx-S_Table_6-Copy_Number-Unnamed_413
Caption: matched normal material from 230 previously untreated lung adenocarcinoma patients who provided informed consent (**Supplementary Table 1**)

Genes (11): PCGF5, FAM107A, KANSL1L, IFFO2, ZACN, GPR150, CCDC112, LAMTOR5, RFESD, GCNT4, PRELID1
Column: NIHMS629713-supplement-Supllementary_information_2.xlsx-S_Table_6-Copy_Number-Unnamed_414
Caption: matched normal material from 230 previously untreated lung adenocarcinoma patients who provided informed consent (**Supplementary Table 1**)

Genes (11): MIER3, DTWD2, PRAC2, ADGRA1, TPRG1L, IFI44, WDR6, FAM13B, IL17B, ZSWIM2, CHSY3
Column: NIHMS629713-supplement-Supllementary_information_2.xlsx-S_Table_6-Copy_Number-Unnamed_415
Caption: matched normal material from 230 previously untreated lung adenocarcinoma patients who provided informed consent (**Supplementary Table 1**)

Genes (10): LZTS2, RASSF1, RELL2, FAM53C, PRXL2B, CDC20B, DIMT1, ZNF385B, STING1, POLR3C
Column: NIHMS629713-supplement-Supllementary_information_2.xlsx-S_Table_6-Copy_Number-Unnamed_416
Caption: matched normal material from 230 previously untreated lung adenocarcinoma patients who provided informed consent (**Supplementary Table 1**)

Genes (10): REEP2, NISCH, LRRC37A3, MAT2B, TXNIP, TENT2, PHYHIPL, MYOM3, FAM170A, FRG2C
Column: NIHMS629713-supplement-Supllementary_information_2.xlsx-S_Table_6-Copy_Number-Unnamed_417
Caption: matched normal material from 230 previously untreated lung adenocarcinoma patients who provided informed consent (**Supplementary Table 1**)

Genes (10): PDCD10, COMMD10, HMGB4, SNX24, NKX6-2, RNF180, LIX1, METTL21A, YPEL2, KHDRBS1
Column: NIHMS629713-supplement-Supllementary_information_2.xlsx-S_Table_6-Copy_Number-Unnamed_419
Caption: matched normal material from 230 previously untreated lung adenocarcinoma patients who provided informed consent (**Supplementary Table 1**)

Genes (10): MRPL22, POLK, MRPL43, RNF19B, CCNYL1, ANKRD34B, SREK1IP1, ZNF366, FILIP1L, GMEB1
Column: NIHMS629713-supplement-Supllementary_information_2.xlsx-S_Table_6-Copy_Number-Unnamed_420
Caption: matched normal material from 230 previously untreated lung adenocarcinoma patients who provided informed consent (**Supplementary Table 1**)

Paper: PMC4231481 (part 8 of 10)
